Paper: PMC10769395 (part 4 of 6)
Source: Rummagene, which extracts columns of genes from supplementary tables. Genes are given as human symbols even where the study used another organism, and not in the table's order.

Column: media-2.xlsx-S2G_GO_Activated_EF_genes-Unnamed_21
Genes (126): RPA1, HAUS4, MND1, CDC25C, UBE2V2, CENPX, RAD51AP1, TERT, RRM2, MSH2, GINS4, MTBP, KNTC1, RAD51B, DNA2, H2BC9, GTSE1, TPX2, ZGRF1, FAAP24, PPP1CC, FEN1, KIFC1, CDC20, RFC1, CENPE, RHNO1, E2F1, TOP2A, PRIM1, EZH2, CNTRL, XRCC3, CENPC, EME1, RAD51, PARPBP, GMNN, GPSM2, DUT, RMND5A, RACGAP1, ENDOG, CDC7, DCLRE1B, KIF22, TFAP4, CHAF1B, FANCB, NCAPH, PKHD1, CDC25A, CKAP2, KIF2C, NUF2, MCM2, MCM4, RMI2, CKAP5, NCKAP1L, TTK, AAAS, MCM7, SKA1, RAD9A, NEK2, CEP131, H2AZ1, CDC45, CENPS, MCM8, CEP152, PAXIP1, RANGRF, POLD3, RBL1, TBCD, H2AZ2, PLK1, GCH1, SPC25, AURKA, LIN52, LMNB1, DBF4, SSRP1, E2F2, CENPH, POLD1, ORC1, RPA3, POLA2, CDK2, NDC80, HAP1, POLA1, TEX15, FBXO5, TIMELESS, BRIP1, USP1, STMN1, MRE11, CHEK2, MAD2L1, DTL, FANCA, KIF23, SLAIN1, RFC2, XRCC2, SASS6, ALMS1, TUBB4A, RFC4, CCNB2, PTTG1, AURKB, HSP90AA1, DLGAP5, PCNA, TUBGCP3, NTHL1, MCM6, USP37, TOPBP1

Column: media-2.xlsx-S2G_GO_Activated_EF_genes-Unnamed_22
Genes (116): EXO1, SPAST, CDC25C, MAD2L1, PARPBP, CENPE, CDC7, RANGRF, POLE, PTTG1, LIN9, EME1, CEP131, TK1, RPA3, UCHL5, MSH6, RRM1, UBE2V2, CENPF, STMN1, CKAP5, MDC1, CENPM, RUVBL1, EIF4EBP1, ALMS1, GTSE1, FBXO5, RAD9A, SKA3, FANCM, CENPX, DTL, MTBP, CCNA1, TOP2A, SSRP1, MCM3, USP37, MCM5, MCM7, EZH2, RFC3, PLK1, FANCD2, RAD54B, WRAP53, CDK2, RFX2, MSH2, CDC45, HASPIN, IQGAP3, FANCB, FANCG, RPA1, PRC1, CCNB2, TRIP13, MAD2L2, AURKA, RHNO1, CEP152, RFC1, ESPL1, RNF168, RAD51, NDC80, HAUS4, HAUS7, ATAD5, NUF2, CHEK2, ENDOG, PPP1CC, PARP2, MAPT, AAAS, FEN1, ORC1, NCAPH2, XRCC2, RAD51B, RASIP1, MRE11, RECQL, CDCA8, XRCC3, POLA2, TRIM36, TUBB4A, H2BC9, PCNA, CENPS, CEP97, CDC25A, SPC25, AURKB, BRIP1, POLD1, TTK, HSP90AA1, FAAP24, EEF1E1, UBE2C, NCAPH, E2F1, NSD2, HMGB1, TEX19, CDKN2C, TIMELESS, RFC2, TONSL, PLK4

Column: media-2.xlsx-S2G_GO_Activated_EF_genes-Unnamed_23
Genes (122): HASPIN, SPAST, PTTG1, INCENP, HAUS7, MCM4, CNTRL, CETN3, CHTF18, RBL1, RPA3, RPA1, FGFR4, CDT1, FEN1, H2AZ1, FBXO5, MED23, EXO1, NDC1, MZT1, CEP152, BRIP1, RFC2, KDM4D, FANCD2, XRCC3, RFC4, MDC1, ORC1, RRM2, TTK, SPC25, HMGB2, MRE11, RMI2, TUBA1B, RAD51B, MTBP, MAD2L2, ERCC6L, RFC1, CCNB2, CENPS, GINS1, POLE2, PLK1, CEP72, MSH5, RAD54L, MMS22L, CENPU, POLD3, TOPBP1, CDC25C, CENPS-CORT, MAD2L1, TACC3, EZH2, CDK5RAP2, CHEK2, FUZ, BRCA1, AURKB, TRIP13, CENPW, NDC80, DTL, PLK4, PRC1, TERT, TUBB4A, SKA2, TIMELESS, RACGAP1, PIH1D1, CLSPN, MCM6, TAF5, RAD51AP1, HAUS4, RUVBL1, POLD1, FANCB, ZWINT, CDC45, MSH2, MAPT, CDK2, DBF4, ESRRB, CDKN2C, POLE, CPAP, WRAP53, NEK2, RAD51, PPP1CC, TYMS, MCM2, CDKN2D, CENPX, CENPF, MND1, AURKA, TPX2, PCNA, PKMYT1, KNTC1, CCNA1, PARP2, SHANK1, ESPL1, H2BC9, ZRANB3, SPC24, IQGAP3, RFC3, NUF2, NSD2, TRIM71, TOP2A

Column: media-2.xlsx-S2G_GO_Activated_EF_genes-Unnamed_24
Genes (116): ESPL1, TK1, RUVBL1, CDK2, DTL, HAUS4, NEK2, SGO2, TACC3, CCNA1, TONSL, POLE2, POLE, PRIM1, CENPA, RMI2, CENPW, CEP131, AURKA, CLSPN, UBE2T, NEIL3, RPA1, ZWINT, HJURP, TUBB4A, NUF2, TRIP13, RFC1, STMN1, POLA2, CENPS, CDC7, PLK1, RAD9A, TIMELESS, MCF2, RAD51AP1, MCM5, ALMS1, POLD3, MRE11, CDK5RAP2, TMPO, CPAP, PRKCB, HAUS7, EXO1, CKS1B, CKAP5, FOXM1, TEX15, KIF23, FANCG, CCNB2, RFC3, KIF2C, DSCC1, KNTC1, PRC1, MSH5, CEP72, DBF4, PCNA, H2AZ2, TERT, AURKB, LMNB1, ORC1, CENPE, HASPIN, PCLAF, NDC80, MAD2L1, CDCA8, CCNA2, LIG1, DLGAP5, PKMYT1, FANCA, TICRR, RPA3, POLA1, SPC24, RFC4, TTK, E2F7, TRIM71, KIF4A, FBXO5, FANCD2, CDKN3, CCDC61, RFC2, MCM7, CHEK2, DBF4B, RAD54L, EME1, TAF5, MCM8, MCM3, XRCC2, MAPT, FEN1, CDKN2C, KDM4D, AAAS, SPAG5, CEP152, H2BC9, EZH2, TOPBP1, MTBP, CHEK1, CDKN2D

Column: media-2.xlsx-S2G_GO_Activated_EF_genes-Unnamed_25
Genes (116): CDKN2D, CDKN2C, RFC2, CPAP, CDK5RAP2, CENPA, HASPIN, EXO1, TUBA1B, PAXIP1, POLD1, PLK1, RPA3, DTL, CDT1, MSH6, H2BC9, H2AZ2, IQGAP3, SPAG5, XRCC3, E2F7, PTTG1, RHNO1, CDC7, CKS2, DHFR, CENPC, DNA2, NCAPG, RFC3, DLGAP5, CHEK2, MAD2L2, MSH2, RAD51, ESPL1, CEP152, TYMS, RAD9A, MCM6, CEP135, CENPE, SGO1, GMNN, EME1, CEP72, SPC25, CCNB2, IPO5, FIGNL1, DBF4, PLK4, POLA1, RUVBL1, EPC1, UBE2V2, NEK2, CDC45, SPC24, SAC3D1, SLFN11, RAD51AP1, RFC1, KNTC1, FANCI, AAAS, RPA1, PCNA, HAUS7, MCM3, AURKB, POLE2, VRK1, PRC1, MCM2, RAD54B, FEN1, KIF15, TICRR, FBXO5, FANCD2, TEX19, PPP1CC, KIF23, RBL1, NCAPD2, CKAP5, TIMELESS, CENPU, MCM4, CENPI, CENPX, MYBL2, PRIM1, TTK, PDXP, POLE, UBE2C, FANCM, TOP2A, MRE11, CDC25A, CLSPN, MYOM2, XRCC2, RFC4, MED23, RAD23A, TRIP13, ZWINT, CCNA1, FOXM1, CENPF, NDC80, MAD2L1

Column: media-2.xlsx-S2G_GO_Activated_EF_genes-Unnamed_26
Genes (109): CPAP, GMNN, CDKN2D, MSH2, RAD51, FANCB, UBE2C, TTK, PTTG1, AURKB, ORC1, ECT2, CDC45, TMSB15A, CDC7, CCP110, RPA3, TUBB4A, CENPE, XRCC3, RECQL, CENPF, KIF2C, BRIP1, HAUS4, CENPC, ITGB3BP, USP1, EME1, RAD54L, CEP72, CDK2, PRC1, CENPS, NEFH, RFC2, DBF4, CDCA8, GTSE1, POLE2, RFC3, CHEK1, EXO1, DNA2, RECQL4, RAD51AP1, MDC1, RBL1, RAD54B, HELLS, RACGAP1, MCM10, CKAP5, EPC1, CEP135, RAD23A, TUBB, FOXM1, KIF20B, NDC80, KNTC1, PRIM1, TOP2A, ESPL1, MCF2, NASP, ZWINT, NEK2, MCM4, TOPBP1, RFC1, ATAD5, RPA1, MAD2L1, KIF14, FBXO5, TUBA1B, CHAF1A, CDK5RAP2, RUVBL1, POLE, POLD3, UCHL5, RFC4, CCNB2, CEP97, PRKCB, CENPI, SLF1, MCM7, PIF1, PLK4, FANCM, SPC24, MCM5, ID2, PAXIP1, SGO1, CDCA5, HMGB1, POLD1, PLK1, DLGAP5, RAD9A, NUF2, CYRIA, TRIP13, RAD51B, KIF23

Column: media-2.xlsx-S2G_GO_Activated_EF_genes-Unnamed_27
Genes (103): TPX2, MCM6, FBXO43, NDC1, SMC4, CDT1, DLGAP5, NDC80, NUF2, GTSE1, RMI2, XRCC2, KIF18A, SLF1, CPAP, FBXO5, FANCG, CKAP5, SPAST, DBF4B, RFC4, MYOM2, INCENP, ID4, EPB41, CDK5RAP2, KIF23, RUVBL1, RFC3, CENPX, RHNO1, RNF168, ERCC6L, PRIM1, PSRC1, KNTC1, MAD2L2, POLE, ORC1, GINS1, ITGB3BP, CDC7, ZWINT, CCNA1, CENPW, PLK1, TERT, SAC3D1, E2F7, TRIP13, CENPF, EPC1, HAUS7, TBCD, MSH5, TONSL, CHEK1, AURKB, POLQ, TIMELESS, SASS6, RAD51B, TICRR, NSD2, SGO1, CENPE, NTHL1, TOP2A, HMGB2, OIP5, BRIP1, TAF5, HMGB1, TOPBP1, HSP90AA1, MDC1, ESPL1, TUBB4A, CENPS-CORT, RPA1, WRAP53, MCM10, CDKN2C, TTK, CCP110, E2F1, PCNA, RFC2, NEK2, GINS2, RPA3, TUBB, DTL, RAD51, CEP135, RAD54L, CNTRL, POLA2, MRE11, MSH6, POLE2, PTTG1, RRM1

Column: media-2.xlsx-S2G_GO_Activated_EF_genes-Unnamed_28
Genes (109): POLA1, MAD2L2, PRC1, PAXIP1, KIF22, CIT, RFC3, RRM2, DLGAP5, CEP97, POLE2, NASP, MMS22L, WRAP53, MAD2L1, RECQL, RBL1, PCNA, RAD9A, PPP1CC, RECQL4, ORC1, HMGB1, PSRC1, TMPO, ESRRB, RFC1, TUBB, FBXO5, USP1, KIF2C, CDC45, EZH2, TONSL, POLQ, CDCA8, RAD54L, H2BC9, CENPF, RAD51, E2F2, XRCC3, KDM4D, POLD3, SMC4, NDC80, PTTG1, BRIP1, MZT1, RNASEH2A, RFC4, CPAP, CEP131, UCHL5, DNA2, GINS1, KIF23, UBE2V2, TACC3, DTL, HASPIN, SPC25, MND1, TOPBP1, RMI2, ITGB3BP, CKAP5, AURKB, MSH2, MCM7, MCM8, UBE2C, CHEK1, KIF24, CHTF18, EME1, MCM2, CEP135, NEIL3, RPA1, KNTC1, MDC1, SLAIN1, TESMIN, SFI1, PRIM1, UBE2S, CHEK2, PAX6, TOP2A, HAUS4, CEP72, NDC1, TRIP13, FAAP24, TEX15, CDT1, SACK1D, CENPS-CORT, RPA3, ZRANB3, CES1, SLF1, RUVBL1, HMGB2, CLSPN, FEN1, TTK, CHAF1A

Column: media-2.xlsx-S2G_GO_Activated_EF_genes-Unnamed_29
Genes (103): CENPS, MCM8, NCAPH2, ONECUT2, RBL1, HMGB2, PRC1, OIP5, EXO1, POLA2, SPAST, MAD2L2, CDCA5, ZWINT, TRIP13, PBK, TEX15, SLAIN1, PRKCB, CHEK2, USP1, HELLS, PCNA, RFC1, FEN1, VRK1, ESPL1, NDC80, RFC4, TIMELESS, ORC1, WRAP53, RHNO1, TUBB, DLGAP5, XRCC3, POLD3, TERT, RAD51, DBF4, PLK1, PARPBP, EME1, ERCC6L, CDK5RAP2, AURKB, CHEK1, SPC24, FOXM1, SMC2, RPA3, POLD1, LIG1, CCP110, METTL4, SFI1, CHTF18, CCNA1, KIF2C, FANCM, DTL, NUP155, CKAP5, RUVBL1, ID2, CKAP2, NEK2, RECQL4, GINS1, MZT1, TACC3, RAD54B, PSRC1, FBXO5, TTK, TUBA1B, HSP90AA1, MCM2, GMNN, KNTC1, RPA1, MCM3, E2F2, CLSPN, PRIM1, CDCA8, TESMIN, KIF20B, UBE2C, POLE, UBE2V2, CENPQ, CDC45, E2F1, CKS1B, RAD54L, RFC2, TPX2, CDT1, RMI2, PKHD1, RAD51B, NCAPD2

Column: media-2.xlsx-S2G_GO_Activated_EF_genes-Unnamed_30
Genes (97): SASS6, HAUS7, MSH6, ESPL1, PIH1D1, MCM10, RAD51B, CDCA8, UBE2V2, CKAP2, DSCC1, DLGAP5, ZWINT, FBXO5, TPX2, AURKA, UBE2C, ATAD5, NUF2, EXO1, RAD51AP1, GINS1, TUBB4A, WRAP53, BRIP1, ITGB3BP, POLA1, SHMT2, HROB, RHNO1, CKS2, FOXM1, POLQ, GINS2, TUBA1B, FANCM, MPHOSPH9, EPC1, RANGRF, EEF1E1, TACC3, POLA2, KIF24, NDC80, NCAPD2, DDX11, SLAIN1, EZH2, AURKB, CKS1B, SPAG5, DBF4, POLD3, CCP110, MDC1, MCM3, KIF14, RFC2, RPA3, RPA1, CCNA1, SPAST, POLE2, SMC4, PKMYT1, POLE, PCNA, INIP, KIF22, MCM4, INCENP, RAD9A, CKAP5, CCSAP, PTTG1, NCAPG2, DTL, ALMS1, CENPN, CDCA5, RECQL4, RAD51, PLK1, TOPBP1, KIF23, RUVBL1, MAD2L2, MCM2, NSD2, DHFR, SGO2, SOX2, CPAP, RFC3, TUBGCP3, RBL1, ORC1

Column: media-2.xlsx-S2G_GO_Activated_EF_genes-Unnamed_31
Genes (94): GPSM2, SASS6, SPAST, CHTF18, ZWINT, SLF1, MAD2L1, RAD51AP1, HJURP, FZD1, CDT1, CENPI, PRIM1, MCM3, SFI1, FANCD2, USP1, KIF4A, SMC4, RANGRF, GINS4, NDC80, ERCC6L, SSRP1, XRCC2, TUBB, TTK, E2F8, TACC3, POLQ, POLE2, HELLS, POLD3, AURKB, TRIP13, SMC2, CKS2, POLD1, CEP135, RBL1, MND1, TERT, CEP97, KIF11, UBE2V2, RECQL4, TUBA1B, NSD2, INIP, RECQL, RFC4, CCNB2, TMPO, PLK1, RAD54B, DNA2, KNL1, HASPIN, MCM5, CLSPN, LIG1, KIF2C, MCM4, AURKA, ITGB3BP, GMNN, DCLRE1B, MYBL2, E2F1, RFC3, KIF14, TUBB4A, SGO1, TUBGCP3, RRM2, RMI2, KDM4D, DLGAP5, RPA3, BRIP1, CKAP5, CDCA8, RHNO1, AAAS, RNASEH2C, POLA2, MAD2L2, KNTC1, PTTG1, POLA1, NCAPD2, CENPQ, PIF1, CDC45

Column: media-2.xlsx-S2G_GO_Activated_EF_genes-Unnamed_32
Genes (91): UBE2S, MRE11, OIP5, SPC25, UBE2C, E2F1, EEF1E1, SKA1, CKAP5, UCHL5, SPAG5, RFC1, FBXO5, EIF4EBP1, TEX15, TOP2A, RUVBL1, BRIP1, MCM8, KIF14, XRCC3, RPA1, MACROH2A2, RACGAP1, SASS6, RRM1, RAD51AP1, SOX2, SMC2, MND1, TK1, ID2, ERCC6L, MCM4, SMC4, GPSM2, POLE, ZWINT, CCNA1, CDC7, MCM5, NCAPD2, PTTG1, AURKA, NSD2, TOPBP1, KIF23, CDK5RAP2, CHEK2, PIH1D1, KNTC1, TUBGCP3, VAV1, SPC24, LIN9, HMGB1, RAD9A, RBL1, TICRR, DNA2, XRCC2, PLK4, NDC80, EME1, TRIM36, RNF168, TUBB4A, CDC45, PPARGC1B, DSCC1, CCNB1, H2AZ1, MCM6, GMNN, ASPM, MDC1, MCM2, EXO1, KIFC1, RMI2, RAD54B, CENPX, GINS2, MSH6, CLSPN, TRIP13, FANCM, DBF4B, CENPN, H2BC9, RFC4

Column: media-2.xlsx-S2G_GO_Activated_EF_genes-Unnamed_33
Genes (90): RBL1, TYMS, CENPS, INCENP, MDC1, POLQ, CDC7, MZT1, SHANK1, CENPK, EZH2, CHTF18, TACC3, FBXO5, CDK5RAP2, KIF23, H2BC9, STMN1, RHNO1, SPC25, RPA1, PLK4, ASF1B, TRIP13, TDRKH, TIMELESS, ATAD5, PTTG1, TTK, RAD23A, MCM3, SGO2, RMI2, TUBGCP3, KNTC1, CCP110, CCNB2, HMMR, CNTRL, MCM10, KIF22, PIF1, XRCC3, GINS1, HJURP, POLE2, TUBA1B, CHEK2, KIF2C, SMC4, WDR62, AAAS, HMGB2, ESPL1, MCM6, E2F2, ERCC6L, EME1, ITGB3BP, MAD2L2, TOPBP1, ECT2, MCM7, H2AZ2, SMC2, RNF168, RECQL, KNL1, TUBB, TAF5, FIGNL1, ZWINT, GINS2, PLK1, TICRR, SKA3, GPSM2, MCM5, CDC45, E2F1, NDC80, TBCD, RFC2, XRCC2, CDT1, NCAPD3, CDCA8, MSH2, RPA3, ORC1

Column: media-2.xlsx-S2G_GO_Activated_EF_genes-Unnamed_34
Genes (82): POLD3, ZRANB3, KDM4D, MCM4, RUVBL1, AURKB, TRIP13, CDC45, DBF4B, MACROH2A2, CCDC61, NDC80, H2AZ2, BRIP1, CDCA8, CHEK2, TMSB15A, E2F7, NCAPH, RPA1, MTBP, CDC7, ERCC6L, ECT2, SOX2, XRCC3, PLK1, MCM7, FANCM, MCM6, SMC2, GTSE1, USP1, RFC3, DCLRE1A, FANCD2, POLE, SKA2, LIG1, MAD2L1, HSP90AA1, EPC1, POLA2, AAAS, USP37, FBXO5, CCNA1, FEN1, TPX2, NCAPD3, RPA3, TRIM36, EEF1E1, KIF2C, CPAP, UBE2C, MRE11, DSCC1, TUBB4A, CENPH, CDT1, SPC25, TTK, ESPL1, H2BC9, PLK4, CENPQ, SGO2, SGO1, KIF24, BTG3, BDP1, EZH2, SPAG5, PRIM1, TUBA1B, CNTRL, TOP2A, KNTC1, CDK5RAP2, DLGAP5, RAD51

Column: media-2.xlsx-S2G_GO_Activated_EF_genes-Unnamed_35
Genes (81): DTL, KIF22, EXO1, MAD2L2, ASF1B, MSH2, CDC7, GTSE1, FANCM, WRAP53, SMC2, FANCD2, INCENP, EIF4EBP1, CCNA1, TOPBP1, RECQL4, ZWINT, PKMYT1, SGO1, CDK5RAP2, CENPM, KIF23, PRC1, DLGAP5, TICRR, CENPN, CDC45, KIF15, MTBP, PAXIP1, MCM7, CENPK, CHTF18, MRE11, XRCC2, ABCB6, RFC3, SLF1, UBE2C, H2BC9, FOXM1, TUBB4A, NUSAP1, RAD54L, CHEK2, CEP131, EME1, POLE2, PIF1, CCP110, PTTG1, TIMELESS, RAD54B, MAD2L1, RRM2, RAD51, CENPQ, SPC25, RFC4, TESMIN, RAD51B, FBXO5, TDRKH, MCM5, SUV39H1, TRIP13, KNTC1, GINS4, NUF2, ID2, MCM2, NDC80, KIF4A, SPAG5, TPX2, RMI2, CIT, KIAA0319, CENPX, KIF2C

Column: media-2.xlsx-S2G_GO_Activated_EF_genes-Unnamed_36
Genes (81): AAAS, PARP2, HASPIN, METTL4, POLA2, CDCA5, TOPBP1, NCAPD3, UBE2C, BDP1, PKMYT1, ZWINT, RFC1, CENPU, CDC45, FBXO5, DSCC1, MAD2L2, XRCC3, CDCA8, SPC25, NEK2, KNL1, MSH2, KIAA0319, MRE11, MCM6, KIF4A, RMI2, DTL, CEP131, NDC80, KIF23, TIMELESS, LIG1, CCNB2, GINS2, GINS1, CENPQ, CENPS, TPX2, TICRR, SPAG5, BRIP1, RACGAP1, RECQL, CENPH, TFAP4, CEP152, INCENP, FEN1, MDC1, CENPX, KIF2C, CENPK, ORC1, CHTF18, CPAP, CENPI, CCNA1, RBL1, RPA1, NCAPH, EXO1, NUSAP1, AURKB, CDT1, CENPN, CHEK2, RFC4, ESPL1, KIF20B, INIP, DLGAP5, TK1, ESRRB, NCAPH2, NCAPD2, EME1, MCM3, CEP97

Column: media-2.xlsx-S2G_GO_Activated_EF_genes-Unnamed_37
Genes (76): RPA1, CDKN2D, FANCI, MCM4, GINS4, MAD2L1, RACGAP1, CDC7, NCAPD2, CENPN, UBE2S, SPC24, H2AZ1, CDCA8, CHEK2, ORC1, KNTC1, ESPL1, CENPM, FBXO5, DBF4, ZWINT, PKMYT1, TEX19, KNL1, UCHL5, MCM7, SLFN11, EPC1, NUP155, GINS1, MDC1, RNF168, TUBGCP3, CENPS, PCNA, ID2, MSH2, KIF18A, RFC1, TTK, HROB, TOP2A, RAD51AP1, UBE2C, DSCC1, CEP152, SPC25, NUF2, DSN1, CCNB2, CDK5RAP2, POLD3, MIS18BP1, CENPH, KIF15, GTSE1, PLK1, RAD54L, LMNB1, NCAPH2, EZH2, KIF14, NCAPG2, INIP, EXO1, PTTG1, PRC1, PIF1, RRM1, RFC2, ITGB3BP, MCM2, CDK1, MELK, NCAPH

Column: media-2.xlsx-S2G_GO_Activated_EF_genes-Unnamed_38
Genes (81): POU3F2, SLF1, MDC1, POLA2, PLK4, EPC1, NCAPH2, PDXP, NDC80, CENPK, NCAPD3, RFC2, RAD51, GPSM2, CCP110, SMC2, TEX19, EXO1, MKI67, MPHOSPH9, HASPIN, KIF18A, MELK, TRIP13, TOPBP1, FANCD2, MCM3, CHEK2, POLQ, RAD54B, INIP, PPP1CC, MCM5, SPC25, POLD3, PIF1, RFC3, NDC1, HJURP, CDK5RAP2, CEP135, HAUS4, KIF4A, BRIP1, CDC45, CKAP2, CENPU, RAD51AP1, DLGAP5, KIF14, RRM2, SMC4, MCM8, CLSPN, ERCC6L, GMNN, TACC3, RPA3, ESPL1, FAM110A, PSRC1, ZWINT, MAD2L1, PARPBP, CDCA8, NUSAP1, CENPF, MSH5, CCNB2, PLK1, OBI1, CDT1, E2F7, MRE11, MAD2L2, HMMR, INCENP, GTSE1, DBF4, TYMS, FBXO5

Column: media-2.xlsx-S2G_GO_Activated_EF_genes-Unnamed_39
Genes (75): RFC4, SMC4, KIF14, RAD54L, SPC25, E2F8, GINS4, CKAP5, SPC24, MDC1, NCAPH, CLSPN, SAC3D1, AURKA, FOXM1, RHNO1, NCAPG2, CENPN, RECQL4, MTBP, TIMELESS, CDC7, ESPL1, ITGB3BP, MCM4, NDC80, RMI2, GINS2, PTTG1, AURKB, MCM6, MAD2L2, UBE2C, SLAIN1, CDCA8, CENPH, WRAP53, RRM1, BRIP1, DSN1, FBXO5, HAUS4, KIF11, PDXP, TUBB4A, NUSAP1, ZRANB3, DBF4, MSH2, MCM2, PLK4, CENPK, TEX15, CHEK2, PPP1CC, TPX2, TOP2A, RAD51AP1, LSM4, HAUS7, NUDT1, FANCI, HSP90AA1, CDK5RAP2, CEP97, RFC3, RAD9A, MED30, MRE11, RFC2, WDR62, POLD3, NUF2, PARP2, GTSE1

Column: media-2.xlsx-S2G_GO_Activated_EF_genes-Unnamed_40
Genes (82): GTSE1, SHANK1, HAUS7, SMC4, MSH5, CENPM, MSH2, NCAPD3, RECQL4, CYRIA, FBXO5, KDM4D, MAD2L2, TONSL, NDC80, SLF1, KIF23, PAXIP1, RPA1, TACC3, KNL1, RAD51, ARHGAP11A, DIAPH3, MAD2L1, FANCM, CDCA8, HASPIN, RUVBL1, RFC2, MCM7, DBF4, NUF2, NCAPH2, DTL, RRM2, CDC45, PTTG1, CDT1, MCM3, RAD51AP1, KNTC1, GMNN, UBE2S, ORC1, TPX2, MZT1, SPC25, ANP32E, AURKB, GINS4, POLA2, CCND1, KIF2C, TUBGCP3, SPAST, MCM8, ZRANB3, MCM5, TERT, SPC24, ESPL1, ID2, DCLRE1A, MRE11, SLITRK3, ATAD5, CENPQ, KIF4A, KIF18A, RFC3, INCENP, CCSAP, SMC2, CENPH, CENPX, HAUS4, RFC4, NEIL3, CEP72, UBE2C, TOPBP1

Column: media-2.xlsx-S2G_GO_Activated_EF_genes-Unnamed_41
Genes (80): MCM6, PTTG1, MAD2L2, RAD51B, POLD3, NEK2, PBK, BLM, UBE2S, EXO1, TICRR, AURKA, CENPN, CLSPN, DBF4, MKI67, NCAPG, PAXIP1, NDC1, LIG1, MCM10, CDT1, NCAPH, CENPK, RMI2, RACGAP1, ZWINT, TRIP13, FIGNL1, CDK5RAP2, GINS1, PARP2, CCDC61, ERCC6L, CEP72, CEP135, NDC80, FANCI, CENPS, CENPM, MCM8, TACC3, FBXO5, TOPBP1, CNTRL, CHEK2, KIF18A, SMC2, CCNA1, CIT, SASS6, CENPU, RFC3, CHTF18, FANCM, MCM4, DBF4B, NUF2, TPX2, CDCA8, DTL, RPA1, NTHL1, NUDT1, MRE11, CCP110, RRM1, SUV39H1, ID4, SPC25, SPAG5, KIF14, KNTC1, SGO2, HASPIN, PRIM1, GINS4, TFAP4, RPA3, RFC4

Column: media-2.xlsx-S2G_GO_Activated_EF_genes-Unnamed_42
Genes (72): SPC25, SGO1, CEP131, SLFN11, CPAP, UBE2C, TOP2A, MSH2, TRIP13, PCNA, GMNN, LMNB1, CDK5RAP2, MRE11, POLQ, CDCA8, CCNB1, NUF2, SFR1, RAD51AP1, TRIM36, CENPU, MCM5, MCM8, KNL1, KIF23, CCP110, CHEK2, RHNO1, KIF2C, TICRR, TRAIP, PSRC1, DBF4, TUBA1B, TONSL, DSN1, INIP, HASPIN, UBE2V2, RFC4, SKA1, SAC3D1, MED30, ERCC6L, SPC24, ESPL1, CENPK, CKAP5, MCM7, TK1, TTK, ORC1, RPA3, UCHL5, BRIP1, KIF4A, SMC2, SPAG5, TEX15, TMSB15A, NCAPG, ZWINT, CENPW, TAF5, NCAPH2, MAD2L2, RBL1, KIF18A, INCENP, CDT1, TOPBP1

Column: media-2.xlsx-S2G_GO_Activated_EF_genes-Unnamed_43
Genes (79): MSH2, FAAP24, MCM6, BRIP1, SPC25, CEP131, TYMS, CENPQ, CENPX, FANCM, XRCC3, CHEK2, MMS22L, CEP97, POLA1, MRTO4, CIT, PLK1, KIF2C, FIGNL1, MSH5, SFI1, NUF2, UBE2V2, UBE2S, PARPBP, CLSPN, MDC1, HASPIN, TESMIN, MAD2L1, NDC80, RPA1, TTK, SKA1, HAUS7, E2F7, NUSAP1, SLAIN1, FKBPL, ZRANB3, TUBB4A, USP1, SKA3, CDCA8, RRM1, KIF18A, E2F8, RECQL4, UBE2C, POLA2, CPAP, SPAG5, NCAPH, CEP152, CCP110, VRK1, RMI2, DSCC1, GTSE1, FBXO5, EME1, SPC24, NCAPG, RAD51AP1, TDRKH, NTHL1, POLD3, GINS2, SGO2, INIP, CENPH, TOPBP1, DSN1, ZWINT, KIF11, CDC25A, MRE11, MCM8

Column: media-2.xlsx-S2G_GO_Activated_EF_genes-Unnamed_44
Genes (67): TPX2, ZWINT, HAUS4, ESPL1, NEK2, CLSPN, SGO1, RHNO1, PCNA, CDC7, CENPK, USP37, RRM2, NCAPD3, KIFC1, SFR1, WRAP53, FKBPL, RAD9A, NCAPD2, BRIP1, CENPX, NSD2, SGO2, MAD2L2, CEP152, GINS4, FIGNL1, NUF2, NDC80, PIF1, MCM10, KIF18A, CHEK2, CEP72, POLD1, POLQ, ATAD5, SKA2, MCM7, CDCA2, RACGAP1, NCAPG2, CENPS, LIN52, RPA3, NASP, CDT1, USP1, HASPIN, CENPM, RMI2, KIF4A, SPC24, MSH2, TYMS, RAD51AP1, NDC1, MCM2, PCLAF, CNIH2, FBXO5, DSN1, CENPQ, GTSE1, CCSAP, CENPF

Column: media-2.xlsx-S2G_GO_Activated_EF_genes-Unnamed_45
Genes (70): CDCA5, CDCA8, DTL, CLSPN, IQGAP3, MND1, GINS4, GMNN, CDT1, PLK4, EME1, BRIP1, LSM4, CENPS, PLK1, CDC7, FAM110A, NEK2, RHNO1, NUF2, CENPN, SMC4, KNTC1, LIN7B, LIN52, SSRP1, MCM3, SGO1, FBXO43, FBXO5, AURKB, NCAPH, RUVBL1, MAD2L2, CDK2, SKA1, LIN9, NCAPH2, CDCA2, RAD51B, KIF2C, POLE, MYBL2, UBE2S, OIP5, NSD2, UBE2V2, MMS22L, CHEK2, WDR62, XRCC2, TUBB, PAXIP1, CPAP, MASTL, TOPBP1, TICRR, WDR76, KIF22, KDM4D, MSH5, SOX2, MTBP, SPC24, CENPW, ORC1, DSCC1, KIF18A, NDC1, DLGAP5

Column: media-2.xlsx-S2G_GO_Activated_EF_genes-Unnamed_46
Genes (74): CDC45, LIN9, HASPIN, RBL1, STMN1, BRIP1, NUDT1, RACGAP1, CCNA1, SAPCD2, CDC7, IQGAP3, MASTL, PCNA, AURKA, RAD54B, SPC25, NUF2, POLA1, POLE2, TICRR, SKA1, KIF4A, ITGB3BP, NCAPD3, KIF18A, POLQ, ZWINT, NSD2, WDHD1, CKAP5, RHNO1, PAXIP1, USP37, INAVA, CENPH, CIT, MCM8, KIF20A, CENPU, CENPN, RAD51B, CHTF18, FBXO43, RNF168, PKHD1, CENPK, SASS6, ELL3, CENPS-CORT, CLSPN, TUBB, SLFN11, CCP110, CHAF1B, KNL1, GINS4, DLGAP5, CKAP2, BLM, CDCA5, HAUS7, MCM10, NEK2, TRIP13, RMI2, FBXO5, SPC24, XRCC3, SKA2, MCM4, DBF4, NUSAP1, POC1A

Column: media-2.xlsx-S2G_GO_Activated_EF_genes-Unnamed_47
Genes (71): PLK1, ESPL1, NCAPH2, NUF2, BRIP1, POLA2, PBK, ACTN2, POLD1, SKA1, H2BC9, KIF20A, CDC7, TUBA1B, RACGAP1, E2F7, SPC25, TCHP, CEP72, EPC1, NDC80, SGO2, CCNB2, RPA3, KNL1, CDT1, DTL, CENPS, FBXO5, PIF1, MCM5, LIN9, UCHL5, SKA2, TIMELESS, RAD54B, NCAPG2, CENPM, LIN52, GINS2, CCNA2, RAD9A, NCAPH, WDR62, TICRR, CDC45, EME1, ERCC6L, CHEK2, MZT1, ORC1, TERT, NCAPD2, MCM8, RUVBL1, MASTL, INIP, RRM1, SPC24, NCAPG, RHNO1, ZWINT, RMI2, NASP, TRIM71, HASPIN, UBE2C, CENPH, LIG1, MTBP, DSCC1

Column: media-2.xlsx-S2G_GO_Activated_EF_genes-Unnamed_48
Genes (66): MZT1, XRCC3, TONSL, TEX15, CDCA8, CENPS-CORT, GMNN, SPC24, HAUS4, RHOH, IQGAP3, SLF1, AURKA, CIT, POLE, MCM8, HROB, MND1, SLFN11, TUBB4A, E2F7, SPC25, PRC1, CLSPN, KNTC1, CDK5RAP2, HPF1, SKA3, TUBA1B, HASPIN, MCM6, DSCC1, RAD9A, CENPK, SHANK1, H2AZ2, TFAP4, CCNA1, SGO2, CDC45, TEKT2, BRIP1, NUF2, SLITRK3, MAD2L1, E2F8, UCHL5, TIMELESS, MAD2L2, SGO1, RAD23A, CENPS, KIF14, GPSM2, CENPU, FBXO5, SMC2, ESCO2, RUVBL1, NCAPH2, KIF4A, RAD51, RRM1, PCNA, EME1, CDCA5

Column: media-2.xlsx-S2G_GO_Activated_EF_genes-Unnamed_49
Genes (61): SKA1, CENPK, TRIM71, CPAP, CENPS-CORT, ESCO2, TICRR, SMC4, CDT1, MTBP, ECT2, CCNA1, H2BC9, TUBB4A, PLK1, RACGAP1, ARL2, DSN1, GINS2, KDM4D, CDC7, POLE2, NDC80, MCM2, UBE2C, CCDC61, MNS1, CDCA2, CENPX, RECQL, NTHL1, LIN52, LIN9, SKA2, BTG3, RRM2, RNF168, MASTL, FAM110A, CDCA8, RMI2, RAD51, DLGAP5, CDK5RAP2, ITGB3BP, TTK, SGO1, POLD3, NUSAP1, MCM7, E2F7, CHEK2, ATAD5, PSRC1, TOPBP1, AURKB, CENPH, RECQL4, FBXO43, FIGNL1, CCNB2

Column: media-2.xlsx-S2G_GO_Activated_EF_genes-Unnamed_50
Genes (58): RNF168, RAD51B, TUBB, SKA2, EME1, NCAPG, POLA1, NCAPH2, CENPX, TIMELESS, NDC80, ORC1, KDM4D, DIAPH3, NUF2, SPC25, PCLAF, NCKAP1L, FANCM, ARHGEF26, NCAPH, DPYSL5, GTSE1, UBE2S, CENPQ, XRCC3, NCAPG2, TOPBP1, BRCA1, ATAD5, AURKA, GINS1, MRE11, DTL, KIF14, CENPM, CDT1, CENPS, CDCA5, CENPN, CENPH, MCM3, ZGRF1, LIN9, CCNA1, E2F7, TUBGCP3, SAC3D1, PLK4, UBE2T, RAD9A, KIF24, SKA1, AURKB, H2AZ1, RFC1, DBF4B, NDC1

Column: media-2.xlsx-S2G_GO_Activated_EF_genes-Unnamed_51
Genes (57): RECQL, ASPM, CENPK, WDR76, TMSB15A, NCAPG, NUSAP1, TEX15, CENPM, FANCM, RHNO1, GINS1, SPC25, MCM10, KIF4A, KIF18A, RFC2, MCM4, EXO1, NCAPG2, RNF168, SKA2, POLD1, CDCA8, CENPS, HAUS7, SGO2, TUBGCP3, H2AZ1, RMI2, SMC2, DTL, DDIAS, BRCA2, NDC80, FBXO5, ZWINT, EPC1, PKMYT1, KIF18B, H2BC9, SPC24, PAX6, MSH5, TERT, CENPW, KIF14, RACGAP1, INIP, PTTG1, MAD2L2, DSCC1, RBL1, RAD23A, CDC7, CENPU, MRTO4

Column: media-2.xlsx-S2G_GO_Activated_EF_genes-Unnamed_52
Genes (53): MTBP, WDR18, TACC3, NCAPG2, BLM, ELL3, CHAF1A, POLE, CDCA8, CHEK2, KIF23, MAD2L2, DSN1, CENPS, FANCM, DCLRE1B, HASPIN, CDT1, RRM1, CEP72, RAD51AP1, SGO1, NUF2, MDC1, PAXIP1, PLK4, CDK5RAP2, SPAG5, TFAP4, MYBL2, ZMYND10, CNTRL, CENPQ, CETN3, ERCC6L, MCM6, CCNB2, EME1, H2BC9, H2AZ2, RFC3, CDC45, SGO2, WDR62, RAD51, CENPS-CORT, PCNA, CENPH, CENPU, PIF1, CEP97, RFC1, INIP

Column: media-2.xlsx-S2G_GO_Activated_EF_genes-Unnamed_53
Genes (51): RAD51B, HASPIN, KIF11, EXO1, SLF1, CDCA8, KIF2C, CENPX, CDT1, SPC25, MRE11, KIF20B, PIF1, SGO1, EPC1, RFC4, DNA2, MSH6, KIF18A, FANCM, CENPE, FBXO5, BCL11B, CIT, DSN1, SPAG5, RFC2, MZT1, TTK, PCLAF, PARP2, TRAIP, POLQ, FIGNL1, CPAP, H2AZ2, TIMELESS, CENPS-CORT, RACGAP1, SASS6, UBE2C, DCDC2, CDK5RAP2, RRM2, NDC1, TEX19, NEK2, POLA1, BRIP1, REEP4, POLE2

Column: media-2.xlsx-S2G_GO_Activated_EF_genes-Unnamed_54
Genes (49): MTBP, DBF4, NCAPH2, RNASEH2A, RFC3, PPP1CC, MRE11, CCDC61, CENPX, PBK, CALM1, PLK4, BRIP1, TOPBP1, CCNB1, IQGAP3, CNTRL, XRCC2, INIP, ATAD5, TDRKH, MSH2, RAB39A, SOX2, RPA1, NUF2, RECQL, CENPF, CDT1, FEN1, TEX15, CPAP, ORC1, CENPQ, DTL, XRCC3, SHANK1, PSRC1, ESPL1, HROB, ESCO2, KIF18A, ASPM, SLF1, TICRR, AURKB, GINS4, POLD1, DCLRE1A

Column: media-2.xlsx-S2G_GO_Activated_EF_genes-Unnamed_55
Genes (49): PARP2, TRIP13, ZWINT, CDC7, PCLAF, LIG1, HAUS4, KIF18A, POLE, PCNA, MDC1, POLD3, KNL1, RNFT2, ATAD5, RFC4, GMNN, RFC1, SLF1, PRIM1, PAXIP1, GLA, NAF1, CENPS, PDXP, TUBB, GPSM2, KIF2C, CDT1, NUF2, CDK1, RAD51AP1, CLSPN, NCAPG, KNTC1, DEPDC1B, CENPN, SPAST, MSH2, INIP, HASPIN, HJURP, MYBL2, SLFN11, MYB, SPC24, UBE2C, RPA3, CDCA5

Column: media-2.xlsx-S2G_GO_Activated_EF_genes-Unnamed_56
Genes (49): ASPM, CDCA5, RFC2, MSH2, GINS4, KIF18B, FBXO5, E2F8, RPA1, ZRANB3, TERT, NUSAP1, CHEK2, CYRIA, MDC1, TOP2A, POLQ, AURKA, KNL1, WDR54, ZWINT, E2F7, MCM2, KNTC1, CDCA8, MAD2L2, NUF2, DCLRE1B, GTSE1, RMI2, ATAD5, TEX19, SGO2, PKMYT1, SPC25, CKAP5, DLGAP5, SLF1, POLE2, NUP35, NASP, BRIP1, NDC80, PRKCB, CENPN, NDC1, PIF1, PLK1, MYBL2

Column: media-2.xlsx-S2G_GO_Activated_EF_genes-Unnamed_57
Genes (52): NCAPD2, HASPIN, TOP2A, RAD51AP1, FBXO5, MCM5, NASP, DUSP19, KNL1, FANCM, SGO1, IQGAP3, DTL, DHFR, GINS4, CDT1, ATAD5, DBF4, DBF4B, EME1, MNS1, SPC25, CEP131, WDR62, RPA3, CKAP5, CHEK2, GMNN, TCHP, NUP35, MCM8, TERT, MND1, AURKB, HROB, TPX2, NAF1, SMC4, RNF168, POLA1, CDK5RAP2, RFC3, TFAP2B, SGO2, NEK2, ESPL1, RBL1, SPC24, PRIM1, EPC1, NTHL1, SAC3D1

Column: media-2.xlsx-S2G_GO_Activated_EF_genes-Unnamed_58
Genes (44): NCAPG2, HAUS7, USP1, POLD3, RFC4, TFAP4, RFC1, KIF14, NDC80, TRIP13, NEK2, DBF4B, TPX2, PSRC1, SMC4, CENPS, CEP131, XRCC3, NUF2, KNTC1, SKA1, CDCA5, UCHL5, RAD9A, CDK5RAP2, CENPN, MTBP, HSP90AA1, SGO1, TICRR, CEP152, SPC24, MASTL, FLT4, SGO2, CENPK, TOPBP1, MCM8, ORC1, POLD1, SPC25, RHNO1, RNF168, RRM1

Column: media-2.xlsx-S2G_GO_Activated_EF_genes-Unnamed_59
Genes (48): CDCA8, FBXO43, NCAPD3, ESCO2, DDB2, DNA2, LSM4, ORC1, CENPW, TTK, SGO2, RNF168, DCLRE1A, KIF20B, CEP152, SGO1, CENPK, HMGB1, POLE, CDC45, RFC2, NCAPG, SSRP1, RFC1, SACK1D, GINS2, RAD23A, RPA1, GCH1, BRIP1, RMI2, GTSE1, DLGAP5, DDIAS, PAX6, RHNO1, CDCA5, DBF4, SMC2, EME1, POLQ, TEX15, SPC25, SASS6, WDHD1, SKA2, SLFN11, CEP72

Column: media-2.xlsx-S2G_GO_Activated_EF_genes-Unnamed_60
Genes (46): XRCC3, CDH23, CPAP, KIF24, KNL1, WDR62, RFC2, MND1, POLA2, RAD54L, HASPIN, PARPBP, SKA1, NCAPH, RFC3, CDK5RAP2, CENPS, CENPH, SMC4, KIF2C, CDT1, TIMELESS, MGME1, KIF14, PDIK1L, ISL1, UBE2V2, DSCC1, FZD1, SGO1, INIP, POLE2, RPA3, DTL, PCNA, SPC24, PAX6, MDC1, MZT1, KIF18B, SFR1, RAD23A, TOPBP1, LIN7B, KIF4A, RAD51

Column: media-2.xlsx-S2G_GO_Activated_EF_genes-Unnamed_61
Genes (44): CPAP, SGO2, CCDC61, FBXO5, ESPL1, WRAP53, CLSPN, PCNA, NEIL3, RHNO1, CHEK2, EME1, USP1, CENPM, PKHD1, SPC25, ALMS1, SKA2, CENPS-CORT, GMNN, PPP1CC, CENPH, RTN4RL2, KIAA0319, SKA1, PBK, RMND5A, RFC4, BRIP1, DSN1, SLF1, GINS1, NDC80, RAB3A, CDCA8, RAD51B, ITGB3BP, RUVBL1, KIF20A, NUF2, RRM1, UBE2C, KIF4A, GTSE1

Column: media-2.xlsx-S2G_GO_Activated_EF_genes-Unnamed_62
Genes (42): RECQL, CENPU, CENPS, CEP97, KIF14, RPA1, FANCM, ESCO2, KDM4D, CENPM, SSRP1, DTL, PKHD1, SGO1, TOPBP1, E2F8, KNTC1, ACTL6A, POLA2, CDT1, PLK1, NSD2, MAD2L2, PRIM1, CDC7, TUBA1B, NCAPG, PRC1, FBXO5, TICRR, PAXIP1, SKA2, GINS4, TEKT2, SACK1D, HELLS, RAD54B, CDK5RAP2, INAVA, CENPN, CENPX, SLF1

Column: media-2.xlsx-S2G_GO_Activated_EF_genes-Unnamed_63
Genes (42): CDC45, CENPK, DBF4, TEX15, CENPX, GINS2, SLFN11, NASP, DLGAP5, PLK1, CPAP, RHNO1, RASIP1, E2F8, RNF168, ESCO2, UBE2V2, DSN1, FBXO5, SUV39H1, XRCC2, RACGAP1, CENPS-CORT, NDC80, UBE2T, EXO1, CDT1, RFC1, KIF24, CDCA5, CENPS, RPA3, PRKCB, CEP97, POLA1, MMS22L, FUZ, MCM8, RNFT2, KNL1, UBE2S, ZWINT

Column: media-2.xlsx-S2G_GO_Activated_EF_genes-Unnamed_64
Genes (41): TIMELESS, GINS4, ATAD5, MAD2L2, E2F7, MMS22L, RFC2, DTL, ACTL6A, EME1, TFAP4, CENPK, ZGRF1, KIF14, SPC25, NUF2, CENPU, UBE2C, AURKB, RMI2, USP37, DYNLT2, CENPS, NCAPH2, RAD9A, PIH1D1, RRM2, IQGAP3, KIF18A, DUSP19, MZT1, NCAPG, POLE, GPSM2, POLA1, CENPS-CORT, CHEK2, MSH5, XRCC3, UBE2S, ASPM

Column: media-2.xlsx-S2G_GO_Activated_EF_genes-Unnamed_65
Genes (39): ATP5MC1, HMGB2, CEP85, FBXO43, SASS6, TOPBP1, MCM10, CCDC61, RHNO1, CHTF18, DSN1, TOP2A, LMNB1, MCM8, CENPH, CHAF1B, POLE, NUF2, PRKCB, INIP, SPAST, ITGB3BP, SAC3D1, TACC3, PRC1, EME1, DBF4B, RNASEH2A, PTTG1, RAD51, ERCC6L, FANCI, PAXX, HJURP, TFAP4, RACGAP1, RFC3, NDC80, SFR1

Column: media-2.xlsx-S2G_GO_Activated_EF_genes-Unnamed_66
Genes (35): ASNS, CDCA5, AURKA, RAD9A, NCAPH2, FUZ, FIGNL1, UBE2V2, TRIP13, NEIL3, ZWINT, EME1, DIAPH3, CENPH, RFC4, PRKCB, NCAPG2, SACK1D, SPC24, CLSPN, MAD2L2, HASPIN, SMC2, WDR18, CENPS, DBF4, CDC7, UBE2S, CALM1, RBL1, PKMYT1, TUBD1, MCM2, CDT1, RNASEH2C

Column: media-2.xlsx-S2G_GO_Activated_EF_genes-Unnamed_67
Genes (33): RAD51, FAM161A, RPA1, CDT1, AURKB, RNF168, DSCC1, CDC45, POLRMT, RECQL4, BTG3, GMNN, SPAG5, NUSAP1, TEX19, GTSE1, SPC24, FANCM, HAUS4, KIF18A, FBXO43, CHEK2, RAD9A, USP1, ATAD5, BRCA2, TK1, BRIP1, RFC1, METTL4, E2F7, SLF1, MCM8

Column: media-2.xlsx-S2G_GO_Activated_EF_genes-Unnamed_68
Genes (36): RPA3, KIF23, UBE2C, CHEK1, HOOK1, KIF2C, RAD54L, CENPX, PAXIP1, SGO2, RFC2, DBF4B, ERCC6L, SSRP1, PPARGC1B, NCAPG2, MCM10, TMPO, BARD1, CLSPN, SPAST, RHNO1, DSN1, MND1, PTTG1, TMEM107, CDCA8, DSCC1, RAD51, TICRR, NUF2, CHTF18, HMGB1, VRK1, MTFP1, DDB2
